Paper: PMC10787298
Gene lists read by software from the paper's tables and supplementary files (Rummagene). Names were converted to human gene symbols, whatever the organism studied; row order is not kept.

Column: mmc2.xlsx-Table_S7-Table_S7_up_and_downregulated_genes_common_to_PTCHD1_WT_SNV_and_trunc_clones
Caption: Data S1. Tables S2 and S4–S13
Genes (1679): R3HCC1, DCC, LRRC3, ATP9A, YJU2B, TRMO, MACROH2A1, SIX3, MAP2, ZNF189, OSCP1, TMEM175, IKZF2, NCOA6, DCAF5, ZNF629, FBXO10, TPGS1, CFAP276, CDH4, RASGRP1, CFAP418, FEZF2, NREP, HECTD2, NBPF15, B4GALNT1, IFT52, ZDHHC21, PRDM16, CRB1, ST8SIA1, NACAD, TMEM178A, ZDHHC17, GRIN3A, GRK5, C2CD4C, NRIP1, SERPINB8, HGSNAT, NAA38, EFR3B, LOC112694756, HDAC6, POU3F3, ZNF503, ALPK1, KCNRG, FERRY3, ING4, DNAAF4, ZNF432, SNAP25, KLHL8, ZC3H12C, TIGD5, ZCCHC12, PRKACA, KLHDC8B, ZNF385A, DERA, FRRS1L, CDON, CACNA1S, TULP3, SRSF6, LRP2, NPHP1, LRRC24, TP53INP2, BMPR1B, CDKN1C, CSDC2, ST8SIA4, DNER, SLC43A2, ITIH4, ZMIZ2, TTBK1, ARPC4-TTLL3, CYP46A1, DIS3L2, MBTPS2, CLSTN3, NOG, TEX9, EFCAB7, ERMARD, SERINC1, TENM2, FOXN4, FAM204A, LRRC9, VIM, SLC44A5, C3orf70, BMI1, TUBA1A, SLC25A41, DUSP15, ZMAT1, FAM228B, DCT, CUBN, C1RL, NUTM2E, MBD6, C6orf118, EML1, LGR5, ATOSB, STK40, TKTL1, GDI1, NISCH, IL6ST, CDH12, AMOT, DCDC1, DMRTC1, MSX1, MAMLD1, ZNF704, IGFBP5, NICOL1, B3GALT2, TRIM67, CCNJ, PRSS33, CFAP36, ANKRD55, GPC3, DUSP4, ASXL3, CLCN4, SMG6, ZSWIM6, LHX9, H1-10, ENC1, MXD1, FXYD6, C17orf100, CTDSP1, KIFAP3, ZSWIM8, PKIG, LY6H, MKRN3, LCMT2, GHR, CLIP3, TENM4, KANSL3, ONECUT2, SPATA17, TXLNB, TP53BP1, ERI2, CDH2, RTL1, CYP4V2, CCDC71, BRICD5, EFCC1, DLL1, BTBD17, PROSER3, SAMD14, FBLN7, SLC9A8, MECOM, EIF5, LYST, STKLD1, EPHX2, WDR13, ARPIN, TM7SF2, PNMA1, MEX3A, FGF9, IFT38, HMGCLL1, NEUROD4, AADAT, SPDYE18, NCR3LG1, LRP12, FILIP1L, DPY19L2, PCDHGB6, FER1L5, EFNB3, CD47, ZFHX4, SYT11, CHMP3, MAB21L2, CNTN2, NSD2, WTAP, EXOC7, LMTK1, SMOC1, FCHSD2, ARMH4, RAB9B, TNFRSF14, IZUMO4, UHRF1, C4orf36, CFAP53, KIF3A, CFAP100, SGPP2, LRRC43, ADGRA3, GSTM2, APBB1, DUSP1, SOX9, PGBD1, CA3, TBC1D9, CUX1, TRARG1, DYRK4, AGO4, CEP162, CDH10, SEC14L2, WDR97, TIMP2, LOC728392, HAUS5, PRTG, KIRREL1, EBF1, PTPN21, DRC2, MDGA2, LIAT1, TAGLN3, SPATA33, CDK20, DDAH2, BCDIN3D, MATCAP2, SCHIP1, ANGEL2, KAT2B, PIGQ, SLC25A27, EFNB2, BCORL1, CFAP57, SLC25A22, ZBTB16, A2M, NCKAP5, ARHGEF40, ARID4A, TERF2IP, VPS28, C2orf92, FOXG1, RTL6, ZC2HC1C, IDNK, TRIM13, VSTM2L, ABHD16A, TTC5, DHFR2, EGLN1, IFT172, PDCD4, LMLN, CLEC18B, SORBS2, CYP2C8, METRN, LIME1, DNAAF1, KCTD6, FKRP, CNTNAP2, WDR90, CILP, PTPRS, FOXP2, GALC, SLIT2, RBM23, SPRY2, ATP1A2, SLC30A4, FADS1, GGACT, NR2F1, DYRK1B, BORCS7, CCDC30, PRMT2, LHX5, CELF3, ZNF740, ZKSCAN8, BCL7C, B3GALNT1, SHC2, DNALI1, ZSCAN12, CLGN, METTL24, ZNF709, HCFC2, PHF10, PLGLB2, DLEC1, GDPGP1, DHX40, SAMD15, COL4A5, TM2D3, LONRF2, NYNRIN, WDTC1, P4HTM, C16orf82, CPAMD8, TMEM255A, PDE10A, PITPNM1, PDE1B, KBTBD11, MEGF6, APPBP2, RARB, GLRB, CCDC142, NCAM1, TSPAN18, VAX2, AZIN2, TCIM, NPIPA5, LRRK2, DMRTA2, P2RX6, B3GNT5, SOBP, COL4A2, DUSP18, CACNB1, SLC66A2, SLC16A13, DIO3, MAGED1, PLXNA3, SLC35E2B, INTU, GREB1L, RGL1, CSRNP3, SRCIN1, TMEM121, PPP2R5B, ZNF410, NEUROD1, FLRT3, KIF24, ZEB2, HPSE2, KMT2E, ANKRD54, VPS36, MIMS2, ZNF583, PREPL, DYNC2I2, C1orf198, SOX1, PFN4, BBS1, ARL4C, FGF7, YAF2, ZFP30, CROCC, HEG1, CHD3, RANBP10, PPP1R9B, ICA1L, GDPD2, MEGF9, FEZF1, DDHD2, IGDCC3, LRRN2, NRGN, MAP1A, ZNF467, CCDC22, FAIM2, SLC35D1, LOXL3, NME9, PPP1R18, TMSB15A, KLHL14, MAP6, GSTM3, NEBL, NBPF8, MOK, GALE, RALGDS, NIPSNAP3A, IRGQ, P3H2, FIGNL1, PLEKHG2, RABL2A, TAL2, TTC28, ANKRD1, LMO2, MMAB, NICN1, LRFN3, CABCOCO1, FIGNL2, CRB2, APBA1, PLCH1, RNF40, FBXW10B, FAT4, ARID5B, KLLN, FOXK1, CDH20, EPCIP, CALCOCO1, CFAP119, CFAP43, PALM, PCDH9, ZBTB22, IFT88, MVK, MYO9B, SOX3, CYB5D2, EXOG, C1QTNF6, TTPA, RFX3, TSEN34, EFCAB12, ADCY6, CERK, CCDC187, FHOD3, RBKS, NRXN3, ANO8, DENND6B, NAV1, MFSD1, CEP295, SCD5, AMH, PCED1A, SETMAR, GOLGA8A, PAM, B4GALNT4, ZNF382, STARD9, RHOBTB2, MN1, ARHGAP15, TMEM80, SKOR1, TSHZ2, FKBP9, PRDM8, SOAT1, CCDC74A, ANKMY2, DNAH1, SCUBE1, CDH6, CLEC1A, NETO2, RTN1, IFI6, DDR1, ANGPTL1, NTN5, TEX26, DPYSL5, LIX1, WNT7B, KIAA0753, OTX1, EPHA4, AGAP2, KIAA1755, MMRN1, PIGX, MORN1, NBPF12, CIRBP, DTX4, PLPPR3, ALG9, ZNF48, SLC16A14, PLCH2, ASXL1, CLHC1, TTLL3, MUS81, BCHE, KCND3, ZNF711, CDH11, PIERCE2, PXMP2, CD82, CLK1, GPSM1, MAPK15, SLC9C2, CSTPP1, RSPH1, LIX1L, TTLL1, SSBP4, CFAP54, SLC16A6, CYP7B1, SRR, ZNF324, PALLD, FBN1, MARCKSL1, CCDC138, UQCRHL, MAPK8IP3, DPYSL2, CES2, C5, SPACA9, PHF2, RHBDD2, GTF2IRD2B, MARCHF6, NTRK2, DAPK2, SLITRK1, COMMD3-BMI1, PSMC3IP, NDST4, SCCPDH, TPPP3, CCDC154, CCDC85A, BCL7A, LRRN3, CBX4, CCDC184, BAALC, SF1, PNMA8C, TMEM8B, PIH1D2, ACP2, ANKRD26, USP49, CXCR4, CEP19, ZNF497, CCDC57, TAF6L, CMTM3, DRP2, VWA3B, RUFY2, NAB2, LNPEP, MVB12B, PRR14, DAGLA, APC2, GALT, DNAI1, BRD1, UPK3BL2, TMEM132A, RAB11FIP3, ARHGEF9, NEO1, MBNL2, TESK1, IQCK, CNTN4, GRK4, EFNB1, PARD3B, ABITRAM, ANGPT2, POMGNT1, TNFAIP1, LYRM2, GABARAP, TOE1, DTX3, PCDHB10, CES4A, ELN, FRMD4A, BIVM, RGS22, GPX7, HFM1, SPATA6, DYNLT2B, MTCL2, SP8, CACFD1, IFIT5, NBPF20, PRRT2, FGFBP3, CNGB1, CACHD1, SOX5, PPFIA2, KIRREL2, TSTD2, FSIP1, NRP1, PCDHGB4, TCF25, ZNF76, INSYN2B, RDH5, PROS1, MCF2L, HMX1, SHC4, ZSCAN1, ZNF436, SDSL, PGAP3, TRIM45, VEGFC, CXXC4, SIX5, NRM, LGI1, NNMT, CUEDC1, RGS12, PAK5, C1orf232, AKAP6, LSAMP, ZNF517, CDH24, PWWP3B, C8orf48, RBM4B, GLI3, RHPN1, HPCA, FAM161B, ME3, IL1RAPL1, ZNF606, CDH5, SLC39A6, BRD3OS, GOLGA7B, KLHDC8A, IQCH, RSPO3, RRAGB, C16orf46, PIK3R3, ASB8, CNPY4, ID4, KCNC1, SLC12A7, SELENBP1, SMIM10L2B, CMPK2, IL11RA, YJEFN3, RHOBTB3, ARX, SMIM17, IRX1, FBXL2, DZIP1L, CCDC177, DNAI7, ATP2B1, WDR31, PDIK1L, SLITRK5, SHF, NDP, APOLD1, SPA17, EN1, TMEM240, CBARP, STMN2, APLP1, FAM89B, SMARCD3, RIN2, NTN3, SGCE, TSPAN3, SLC17A6, ST18, THSD7A, HOMER3, PRR29, DDX5, CTHRC1, ARK2C, ERV3-1, TRAF6, ERBB4, EBF4, PPIL6, ARID4B, MDK, SMKR1, PCDHA4, XXYLT1, NRN1, TRIM17, NOVA1, CST3, CCDC181, CDK5R2, GABPB2, FAM107B, CCDC121, GRIA2, ZFHX3, EMX2, MOB3C, FAM181B, IQCN, ATF6B, ZNF584, ELMO2, ENKD1, SIMC1, GPR162, CADM1, CTNND2, C4orf54, CYP39A1, MAPKBP1, SLC24A5, CADM4, LRRC10B, BAIAP2, CEACAM21, ENOSF1, FBRS, GABRG3, COL9A2, KLHL41, IGSF9, LZTFL1, CCDC191, ZNF599, TCTN2, LRRC55, CBX8, WNT5B, SMAD9, AGPAT3, SMARCC2, KY, CEP290, CCDC159, JMJD7-PLA2G4B, ANTXR2, CFLAR, CCDC15, PEX26, COL4A6, RBM12, TSPAN19, MAN2B2, ZSCAN18, ZNF671, LRRIQ1, DTNA, STK36, SDC3, LMO3, PDE7B, TTPAL, NEK9, BTBD19, MLLT6, SAMTOR, ZNF445, ZHX1, IL17D, SGSM2, ADAM12, MAK, CFAP221, FZD3, TMEM231, LFNG, ARMH1, DCTN3, AMBN, SHISAL1, BIVM-ERCC5, ATOH8, CEP164, LZTS1, TMEM170B, RTL5, SLC44A2, MTSS1, MOB3A, POLR3GL, MSI1, SZT2, OXGR1, DNAH12, FAM171A1, MROH8, HDC, MLLT3, KLHDC9, LAMTOR3, COL11A1, TBC1D19, CACNA2D4, MAMDC4, PLEKHO1, PSKH1, HIPK2, PLCL1, CIBAR2, TRO, FOXP4, CACNG4, FRZB, TECPR1, ARHGEF17, RTL8B, CIMAP1B, H2BC21, ZNF713, ZNF513, GDPD3, ITGB8, SRC, METAP1D, DCLK2, ZNF25, MARCHF9, GLB1L2, ZNF446, ASCL1, ZSWIM5, RPGRIP1L, ANK2, DCAF12L2, ZFP90, MORN2, HEY1, B3GALT6, NPHP4, LRRC4C, EFNA2, ZBTB47, CCDC8, SPOP, SUOX, ZMYND10, KLHL27, NEFM, TMEM88, OBI1, SRSF12, NKAIN4, E2F2, TMEM67, AGFG2, ZFP3, ASIC1, LHFPL6, TRIM66, CAMK1G, RFX2, VAMP2, ZNF214, ZNF423, EMID1, ACOT2, FSIP2, FNIP2, ANKFN1, TMEM169, EPHA3, PLXNA2, ZBTB12, DCX, ADGRG1, PHC2, TRIM8, TCEAL1, CCDC102A, MLLT1, GET1, SAMD5, H6PD, PIGM, MSRB3, CFAP61, C2orf81, AK8, DCLRE1C, NUMA1, JMJD4, TSHZ1, CALHM5, DNAH6, ATF2, WIZ, LLGL1, FAM13C, GPR161, EFHC1, SLC35B2, DNAL1, STOX1, TTC13, DMXL2, COLGALT2, RNFT1, TTLL11, TVP23A, C1QTNF3, RGS8, AP1M1, ABHD14A, IQCE, SEPTIN5, TTYH1, UNCX, RSPH3, KIAA0232, ENO4, TDRD6, PTX3, ARHGEF25, MATCAP1, CDK5RAP2, ATPSCKMT, JAM2, LRRC17, NDST3, MSL1, EXOSC6, PKD2, RIBC1, RASA4B, FZD1, PACRGL, FBXO4, PYGO1, MDH1B, IFT81, APPL2, CAMK2A, DNM1, FBXL14, CTSO, DPYSL4, KCNIP1, TMEM94, CFAP184, RNF182, PRRX1, ANKRD45, ZNF747, PAPPA, ELAVL4, CARF, BMP5, CHODL, IFT22, LEF1, KDM1B, PCBP4, KRABD3, BAHCC1, ARLN, MTURN, SLC6A1, RFX4, NPIPA8, LRRC49, ZIC4, THAP12, SSBP2, CELSR2, TEKT1, SOX6, ZNF213, ANKRD36B, HYDIN, HLCS, NR2F2, BBOF1, SLIT1, CERKL, COL2A1, TRAPPC9, GEN1, ADGRB1, STX18, DRC10, ARHGEF37, ZNF618, ZNF70, SDK1, LRRTM2, C5orf24, ZNF316, VAX1, CREM, GPRASP1, ARHGAP21, CLSTN2, KCNK10, WNT4, SCRT1, CEP41, LRRC4B, TEDC1, INSM2, PCDH19, ADGRF3, OLFM3, CLVS1, ODF2L, SPRN, CCDC160, CFAP91, TRPC4, PNMA3, EFCAB6, CFAP210, BTC, DIPK1B, SLC1A4, EPM2AIP1, TNFRSF25, TRMT9B, TMX4, DMWD, SFT2D3, ANKHD1-EIF4EBP3, PKIA, PATZ1, DRD2, EBF2, MEIS1, NUTM2B, CABLES2, BBS5, NFATC4, RAB40B, MOGAT2, ZNF79, ODAD4, RAI1, CIBAR1, NAA40, ZKSCAN7, CAPN2, RSPH4A, SDK2, UNC13C, LHX2, HYCC2, WNT10B, MAP1B, CRIP2, S100B, SOX11, GUCY1A1, ZNF266, GPCPD1, CARD8, ZNF521, ZNF621, AMER2, RIIAD1, ADCYAP1, TRAF3, SNX29, CYSLTR2, CLIP4, ACOX2, PCDHB11, RELN, CENPV, WDR73, UNC80, FZD2, TFAP2A, ZNF135, VWA3A, CFAP251, C2orf42, BRINP2, MAP10, RBBP9, ATXN7L2, DAZAP2, NEGR1, MAP4K5, CYTH2, ZNF800, TECTA, RD3, TIPARP, DUS4L-BCAP29, PACRG, DNAAF11, TNFRSF9, COMMD3, SHC3, LRCH2, OTX2, LRRC27, PLEKHG1, CACNB3, CITED2, TMSB15B, GALNTL6, FAM120B, PAK3, TMEM200C, ARMC3, KLHL35, SENP7, MAPRE3, APBA2, FJX1, EVL, TSNAXIP1, NME6, DMD, ZNF540, RING1, FAM227A, SLC18A3, ASTN1, SPMAP2L, AK9, HES4, MYH7, GLB1L, CCDC92, B9D2, SMO, CASP8AP2, CHMP6, C10orf105, SNAPIN, CTXN1, FSD1L, ZKSCAN1, ZNF362, PLCE1, CENPVL3, PELI3, ZNF124, CACNA1G, NPAS3, EPHB3, INHBB, ZNF536, CCDC80, DMTN, PTN, DCHS1, CDK5RAP3, RNF175, SPATA7, ADAMTS10, CLSTN1, FEZ1, CCDC188, ZC3H12B, EEF1AKMT1, MTA2, BTBD6, DNAJC5, GPR35, FAM219B, TUT4, SLC2A4RG, TMEM209, BBS12, C1orf159, DNAJC30, SKIDA1, RUFY3, COL7A1, ZNF474, RBM5, CLBA1, B3GALT9, IFT122, ENKUR, KCNB1, INO80B, ZC3HAV1L, ARL2BP, EID1, CD99L2, DENND2B, POU3F2, CANT1, GALNT9, ZBTB26, PCSK2, EZH2, ZMYND11, ARHGAP39, CDKN2D, PDGFC, FBXO15, IGFBPL1, LNPK, MEIS2, SSTR3, GOLGA8B, BRIP1, ALDH3B1, ADGB, WDR19, USP6, VEZF1, CEP112, DRD4, ZMIZ1, DLK1, STAT4, ZNF232, TNRC18, FMN2, ZNF287, CDKN2C, ABAT, RNF144A, ENPP2, ELAC1, LOXL1, AP4B1, IL13RA2, SAMD10, LOX, RHOJ, GLIPR1, SEC31B, NHLH1, TTC21A, GALNT16, POGLUT1, CNTFR, WASF1, PHYHIPL, ARFRP1, SFT2D2, CFAP206, RSPO1, QRICH2, TTC12, MACROH2A2, PCDHB12, MORC4, REC8, BTBD9, CX3CL1, PPP1R14C, CFAP90, CCDC175, ZNF764, TP53BP2, ZNF804A, ZNF224, EPHB2, TSPAN11, TADA2A, ORAI2, NAPEPLD, GNAZ, ANKRD36, ZKSCAN2, STRADA, MED31, RUNDC1, SERP2, CLXN, ACAP3, HP1BP3, HCN3, SAMD9, GNG2, ZDHHC1, DRC9, ANO2, TCTN1, VPS37D, ZIC1, ZFPM2, PRSS27, NME5, NOTCH3, CCDC97, RTN4RL1, EYA4, ZSCAN20, RNF227, FAM167A, MFAP3, SCRN3, SLC29A4, MAPK10, SMAP2, WSB1, ELFN1, CFAP300, RAB36, ST3GAL3, ZNF441, TAOK2, SCUBE3, CYP27C1, CSAD, SRGAP3, GHRH, MYEF2, DOK6, TMEM234, RIBC2, DZIP1, DMPK, DBNL, TNFRSF19, ZSCAN22, DENND2A, AMPH, USP3, RABL2B, USP30, PBX4, SPAG6, FAM110B, RSPH9, CCNG2, PHYKPL, ATAT1, CFAP44, HES1, MARCHF5, ZFTA, NEXMIF, GRM3, NCALD, FHIP1B, NOX4, ZNF565, BMP1, USH2A, NUTM2D, WFIKKN1, NIPSNAP3B, FAM171A2, USP42, FAM181A, SETBP1, GASK1B, CCNL2, CNIH2, MARCKS, RABIF, GPATCH2, BACH2, NAALAD2, TSGA10IP, WDR17, MSRB2, MAPK8IP2, EFS, ZNF19, UCP3, CCDC146, KLHL22, STAG1, ARNT2, CCDC87, USP40, ZNF688, ZNF337, CAND2, BARHL2, LRRC4, IFT70A, NUTM2A, CPXM1, ITPRID2, RHOU, ISLR2, CUL9, C6orf89, ZSCAN26, NRBP2, EXOC6, B3GLCT, TGFBR1, ZNF428, HFE, CELF6, SRSF2, ARSA, CPT1C, HHAT, CAMSAP1, SFI1, PLAGL1, MYT1L, RPRD1B, RGPD2, ZEB1, DENND1B, CLCN2, CHD7, GPR137C, SAMD11, RORB, TBR1, UBXN10, PRDM4, C14orf132, FLYWCH2, LIMCH1, GPM6A, S1PR1, ANKRD6, MAPK4, ABCD2, SORCS2, ODC1, NLGN3, CBFB, EPOP, C19orf44, CACNG1, NEUROG1, CNTNAP3B, TCEAL7, CCDC74B, TYMS, SOSTDC1, SPAG8, GMPPB, SPRED3, SEMA6D, MRPL1, FPGT, ELOVL2, FANK1, SIRT3, PREX1, LEKR1, EPS8, DNAAF9, SANBR, SLC2A6, SARM1, AIM2, ZNF83, APBB3, DNMT3A, GAS1, OSBPL5, CTNNA2, SMYD2, COL9A1, REPIN1, PCDHGC4, LIG4, ZFP2, LIN52, SLC8A1, ZNF471, KDM6B, RGS20, ZFP1, LRRC57, F10, CETN2, ZNF154, MEX3B, ZNF785, FNDC5, ZNF664, TSPOAP1, PARP6, PMS2, SPMIP1, TTLL10, SLC6A16, NDN, LGALS3BP, FKBP7, CPLANE1, LRRC46, B3GNT8, DRC7, PCDHGC3, MYOF, ST8SIA2, OFD1, VPS16, CDKL2, MZF1, UNC119B, MDGA1, SULT1C4, CFAP52, ZNF324B, TANC2, LBHD1, XPA, PALMD, NXF1, IER5L, TMEM98, NAIP, PEG10, PLIN2, IFT140, TP53INP1, FSTL5, USP11, TBC1D12, PHTF1, CNGA3, UBXN11, CIC, GNG11, TTC3, PKNOX2, PRSS23, CENPS, TIFA, ACKR3, RASA4, ATN1, PNMA8A, ABHD8, FRMD4B, GP1BB, CDH18, INSM1, RFXANK, VAT1L, EMILIN3, PON2, CREB5, CD99, LRRC37A3, ILDR2, WDR5B, PHF23, NES, FNDC3A, SLC16A9, RBM24, SLITRK6, TTLL9, BEND5, DCN, ZNF251, MAB21L1, TREX1, ULK2, SPPL2B, ADAMTS9, DZANK1, PLEKHB1, GPR135, MXRA8, MEIS3, GNE, NBPF1, SPEF2, PTPRN2, SCN3A, TSPYL4, GPR153, PAX6, SCG2, ZNF783, GDF11, BOC, NCOA5, NAP1L5, MLLT11, MINDY4, CPE, DIO2, DNAJC9, MEAF6, UBE2E3, ARRDC3, NUP62CL, ABCA1, MYO16, NKAPD1, DACH1, TNNI1, IFT57, VASH1, LEMD1, PFKFB4, STMN4, TET2, GSTA4, CEP78, REM2, ZNF117, FOXRED2, NEUROG2, LPGAT1, DYNLRB2, KCNAB2, DYNC2LI1, MBD3, RFTN2, MAPK11, GPR173, NKAIN2, TEKT2, THBS3, PRR3, TMEM107

Column: mmc2.xlsx-Table_S7-Unnamed_1
Caption: Data S1. Tables S2 and S4–S13
Genes (1495): TRIML2, ATXN7L1, CRY1, BNIPL, AFF1, DPPA2, PPP1R15B, GNL3, TPM3, MTO1, MT2A, MRPL2, GFPT1, PAK1, DAZL, CXADR, WDR43, SFN, ACAN, ACAP1, CXCL12, COL14A1, MFSD6L, TINAGL1, TBC1D8, SAMHD1, HSP90AB1, PSAT1, SPTBN1, AVPI1, DDX3Y, PLEKHN1, UBR5, SETD3, PLAAT3, GULP1, CEMIP, CHST4, VDR, SLIRP, EIF2S2, TSKS, VSNL1, BEND4, CD55, CREB3L1, PDE5A, COX10, PLEKHG6, MAP3K21, ENOPH1, MYH2, SLC38A2, AMBP, EXOSC5, TMEM59L, LHFPL4, MICB, MKRN2OS, JADE2, BEST2, AEBP2, ADCY2, OLFM2, WDR12, CPT1A, ITSN2, PNPLA5, AURKAIP1, PUM3, COX14, MT1X, NXNL2, ZNF121, RUNX3, KLF15, CARMIL2, SFRP5, L1TD1, LIN28A, LAMTOR4, CDYL, FAM174C, AGMAT, ARHGAP44, EIF5B, AK4, KLK7, NAA15, CDH3, ZNF385D, RAB11FIP4, ANKRD29, ADM2, F11R, APELA, ALDH1A3, STAT5A, ACSM3, ESYT3, ZDHHC19, GOLGA4, HLA-F, PARP1, CEACAM1, ZFYVE28, SSR1, BMP8B, FCGR2A, SV2B, C1QL2, EGFL6, HLA-DOA, EPCAM, IRF6, GMDS, CLC, NKX3-1, SLC25A4, MAL2, ST14, WDFY1, CCNI2, HK1, SF3B6, TBC1D8B, ZP3, BLVRB, EPAS1, RPL12, RAB11FIP5, PKLR, TFR2, LGALS14, SLC15A3, QSOX1, ELOVL7, MACC1, ZFAND6, EXOC3L1, TEX11, ATP8B1, SCGB3A2, HS3ST6, TCOF1, MTHFD1L, ICAM5, CHCHD3, TXNDC5, KANK3, IDO1, TTC22, POU5F1B, NR3C2, XPOT, SNAI3, ITPR3, GOLT1A, P2RX5, SESN1, NDFIP2, PXN, AIMP1, SLC7A5, TAF4B, PRSS21, MB21D2, OVGP1, ASCC3, ZDHHC23, MARS1, TMBIM1, HSF5, LARGE2, GRIA4, TERT, DUSP2, RUMY1, BID, EML2, VASH2, GJB3, LGR6, TMEM132B, CLDN3, CDR2, ADAMTS8, SLC7A1, EIF2AK4, PHLDA3, TMT1A, ENPP1, FGD5, PKD1L2, CLDN9, LZTS3, PDGFB, TERF1, ME1, BATF3, B4GALT6, SLC6A2, PRKCB, RILP, C16orf89, SLC24A4, ARCN1, DDX25, RASIP1, HMX2, GLB1L3, BSPRY, SUCLA2, ZNF787, EEIG2, LITAF, SESN2, HMGA1, SEC61G, EPN3, KCNN2, PACSIN1, DOHH, CD86, DESI2, ANKRD34B, ATP2C2, PSMB10, JDP2, ADGRG5, MT1M, MYO18B, FUT4, TDRD5, NR5A2, NIBAN1, ICOSLG, SEC24D, NTMT1, CYCS, COX7C, LPAR3, GART, FOXL2NB, DEPTOR, TMED3, EIF3B, SLCO4A1, FOXI3, PPP2R2C, PRDX1, TBC1D4, MNAT1, ECD, SLC43A1, KCMF1, RBM47, ACTN2, FNDC10, SYT3, UBASH3B, BAK1, DKC1, ADAMTS16, APOBEC3D, SAV1, SIRT1, TPMT, GOLGA6B, KCNS1, RAB37, ATG4C, RRAS2, PDIA5, B3GNT2, FOXN3, FHDC1, PRSS12, IQSEC2, GRK6, SACK1B, UQCRH, TOMM40, NECAB1, TSHZ3, LMO4, CALU, LARS1, MT-CO2, TRPC5, LRRK1, SLC5A5, RASSF5, KCNC4, SLC7A3, TPP2, UGT8, LRIG1, KCND2, IMP4, EDA, PKP1, WIF1, SCN4B, STK38L, DCUN1D5, EIF4EBP3, APOBEC3C, PROCR, OPA1, PALM3, DLG2, MAD2L2, EPRS1, GNL2, NANOGP8, FOXO1, ARHGEF19, KLK1, SMPDL3B, ESRRA, EEF1AKMT4, SYT2, ABCE1, ALG3, RASGRP4, MYO1F, ARFGEF1, MOSPD1, HBS1L, DHX58, UQCRB, SYNPO2, ILRUN, RNF114, NOP10, RCL1, HLA-DRA, DAPK1, CRACR2B, MAN2A1, EPHX1, PRR13, VSIG10, SLC25A5, MBP, NUFIP2, ASIC2, CRIP3, RAB33B, TIMM50, EEF1E1, TTLL12, PCDH1, PFDN2, YBX3, KDELR3, SYNDIG1L, RPE, PABPC1, CCDC122, VDAC1, GRHL2, MUC3A, DHRS7, ADAMTS20, GPR78, KDF1, HLA-DRB1, NACC1, HAPLN3, AKR1C3, GTPBP4, SCNN1A, F12, C3orf52, PLA2G12A, ADAMTSL3, LRRFIP1, TIMM13, SDHD, RGS10, ZFP42, FRAT2, C1orf210, PKP3, MLEC, FCN3, MVP, OMA1, EEA1, MCOLN2, RSPH6A, RAB9A, DAZAP1, MTMR12, SIPA1, GARS1, CHCHD10, ZBTB44, ZNF525, ALOX12, ACE, DHRS3, GCNT2, RHOD, VASP, IL17RE, PIP4P2, LPO, ZNF165, SHANK2, MCTP2, ALPG, LRRC47, BOLA2B, ESCO1, PPM1B, ATP5MC1, RAB19, TEX10, MT1E, MRPL18, EIF4EBP1, PIK3CB, ZNF488, BDNF, ADCY1, IZUMO1, RYR1, RBFOX3, NLE1, TPD52L1, DUSP16, HSPA4, KLK13, EARS2, NRROS, EIF2S1, TCF24, GPR139, COMTD1, COX7B, UTF1, NRIP3, PSMB8, SPMIP9, SEC24A, PIEZO2, HMOX1, CRYBG1, GPRIN3, PMAIP1, ERBB3, NOP16, CCDC186, IGFBP6, HCN2, ITGAM, OAT, BHLHE41, KCNK7, PNO1, ADD2, HHLA1, MRS2, TFCP2L1, KAT7, PTGES2, PCDHAC1, ECHDC3, MADCAM1, SLC7A2, PRELID1, NME2, TFRC, CRLF1, CKS2, PHLDA1, PDLIM1, CATSPERQ, PRTN3, RAB29, GRTP1, AHSA1, TMEM266, GALNT17, STRN, KCNJ6, AP1S3, RAB7A, CTU2, MS4A15, LACC1, POLR3G, HRH2, TKT, EHD4, RAC1, INTS13, IPMK, FBXO2, GRID2, MARCHF3, BBS9, DRD3, FAM169A, BLTP3A, KICS2, MMADHC, PYDC1, MBOAT1, NUDT15, SAMM50, MLPH, ZNF878, JPH1, PRRC1, TMEM61, CAPG, TSLP, PIM2, AMMECR1, INPP5D, MSC, PROSER1, KLRG2, GABRP, ZNF581, RAP1GAP2, GCHFR, LMO7, UAP1L1, SPINT1, HSPE1-MOB4, CBR3, CCT4, AEN, S1PR5, CHRM3, GPR176, SDHB, SYNE4, TRIM6, GOLGA5, GNA14, GJD3, SNTG2, TET1, TAC3, PTMA, MAFA, CYC1, ST6GAL1, IFRD2, CDC50B, DPEP1, MEDAG, CHMP2B, CHST8, GUCY2C, TEC, CAPN1, VLDLR, CTSC, TRIM14, TRIM71, TIE1, PAH, ATIC, POLR1B, MMP25, NPNT, MAK16, ENTPD2, OVOL2, RASAL1, PDCD10, ARHGAP27, NCK2, CRIPTO, AOC2, SH2D4A, HERC5, THRB, SYNPR, CILP2, PDE3A, NCOR2, TXLNG, CARS1, CNGA1, GRIN2D, RNF7, MFGE8, DGKK, CEBPB, SLC6A6, SERP1, STOM, XYLT1, LAP3, C5orf58, TES, DSG2, CCND3, FHIP1A, PITPNC1, SMARCD2, IL15RA, MT1G, RAB5A, DDX21, NIPAL1, ENPP5, RPUSD3, DOCK2, KPNA6, RARG, MDM2, SLC52A3, TSPAN33, CTH, NANOG, RRP9, SHISA9, CCDC86, FAM222B, KDR, PSMA5, MT1F, COX17, BCL9L, SPRY3, RFLNB, ITGB4, SUGT1, ACVR1C, RLN3, SKIL, ACBD3, SCNN1G, CABP1, EXOC3L2, PDPN, KCNK1, FRMPD4, TLE2, NETO1, B3GALT5, C1orf167, CLDN6, ZNF398, HSD17B4, FGFR4, NRN1L, SSTR1, MT1A, CDC42EP3, PFDN6, GALNT14, PPM1J, TRIM47, ILDR1, PMEL, ST8SIA5, STBD1, ICAM4, GABRQ, PFKP, PIM1, GRAMD1A, HSPA2, RPF2, LARS2, TTC39C, MLXIP, B3GNT7, CRISPLD2, JMJD1C, PML, CDC123, COBL, ADISSP, TRIAP1, MDN1, PDK3, ICAM3, LDHD, RNF13, DUSP5, MATK, EPHX3, SIX4, PRKCI, TNFRSF8, CNMD, NPW, PAWR, CECR2, NCMAP, CHP2, KIZ, CKMT1A, ACOT8, DGKA, GFM1, SEMA6A, NARS1, C11orf98, MMP9, RPAP1, GPR37, ESRP2, CD164L2, CMAS, ETF1, PRICKLE1, FADS6, DENND1C, MTHFD1, GRB14, TYW3, TNNT2, SH2D3A, SEPHS1, UCMA, CMC1, COX5A, CCM2L, GLS2, MARVELD2, BUB1, CYB5A, CREB3L3, PRCD, GRIN1, STC1, SMIM30, PCDHA1, CYTL1, PRSS8, RARRES2, KIAA0040, DPPA4, FKBP4, TRIM72, SMIM14, SLC7A11, TMEM33, ARAP3, SYPL2, PPL, KLK8, LPCAT1, TPD52, NDUFAF4, ACP5, GRAMD2B, PMEPA1, TRIM22, PLBD1, DOCK9, PYCARD, EIF2A, PRR15, MANBA, SLC4A7, GABRB3, MYOZ1, DNAJB6, DNAJC2, SLC9A5, KLC3, RRM2B, RAMP3, UBTD1, HEATR1, A4GALT, LAMC2, BRINP1, SACM1L, OCIAD2, STARD13, PHB1, METAP1, ELP2, LLGL2, SPR, PLEKHF1, BUB1B, OSTF1, YES1, SCO1, GARIN5A, AHCY, NPPC, PHGDH, DRAM1, AOC3, PCOLCE, OSCAR, ITGB5, USP9X, PSME4, NOC2L, FBL, KCNQ1, DNASE2, ARHGAP26, ITPR2, C1orf94, CORO2A, FASTKD4, CA8, RGL3, RAB20, TNFSF12, PLD5, ACAA2, FOXO4, NMT1, C19orf33, HSPE1, CACNB4, C1QBP, C1orf116, AQR, TMEM38A, SGMS1, NPY5R, SHFL, PPP1R1B, SOCS1, LHX6, LY75, MET, LCN2, USP44, PLS1, MRPL52, ZBTB3, KCNK6, RRS1, LYAR, PRR35, USP53, FAM163B, IFNLR1, ZNF589, TNFSF11, ESRP1, GABRA5, GCNA, OSBPL10, SLC1A1, AREG, IL15, CD24, TFE3, NUP155, VSIG1, AFAP1L1, AKIRIN1, GSTT2B, SNTB1, RNF138, STEAP1, NUS1, ISOC2, RPS6KA1, CALB1, HTR7, LY75-CD302, SYT12, HPSE, CHST13, MYBPC2, PPP1R16B, LARP1, RBP7, USO1, NOS1, TCEA1, NCCRP1, IGSF9B, MTHFS, PLLP, ADCY9, PTGER2, RAMP2, SCNN1B, KCNH6, PROKR2, GOLPH3L, HPN, MALL, FGF21, HTR3A, CBS, ZNF483, FGD6, PRRG4, PLA2G4A, NR1D1, LRP8, GIPC3, SLC41A1, GPR160, METTL8, GBGT1, PSMD1, LRRC2, CYP2S1, CARD11, RNF144B, PRSS22, MPZ, CLN8, FAM124B, JAZF1, LDB2, AK5, SNCB, MPZL3, CCDC172, MME, EBPL, URB1, RPL39L, ANKRD24, TCL1B, L2HGDH, HSPA9, UCHL3, SLCO4C1, MRPL37, TWNK, MAG, LCP1, MGST1, N4BP3, SLC50A1, YIPF2, PAK6, SEC14L5, C1GALT1, UGT3A2, TIMP4, MARVELD3, SLC35D3, CPXM2, NBEAL2, ATG16L1, NOB1, HLA-C, PPP2R5A, CCDC69, GSPT1, GNAQ, ARHGAP9, SRPX, NLN, NOL6, CBLC, ATP5ME, PRPS1, M1AP, ARSK, CGN, SLC31A1, PSMA2, JMY, AIF1, CYP2A13, RNF167, CDS1, ACOT13, ITPK1, DCP2, MUCL3, PATJ, SUSD3, AQP4, NAV2, ADRA2B, KRTCAP3, DIAPH2, CFD, CST6, FADS3, RBPMS2, PADI2, HLA-E, CDCP1, ZNF850, PRKCH, POLR3D, MRPS12, SEMG1, ITIH5, AK6, POLR1G, SLC44A1, TGFA, SLC18A2, TMEM63A, ARFGEF3, ERG, NINJ1, RPS19BP1, CCT5, KDM4C, TAFA4, ELMO3, SAMSN1, USP45, GPN3, TMED7-TICAM2, SYT14, FSTL4, CD320, ARPC1B, CSTB, INHBE, SND1, HOMER1, CDC42BPG, NAAA, HELLS, LIMA1, UTRN, GCK, HOOK1, SNRPN, TNNC2, NDUFS6, NOCT, UQCRFS1, TESK2, ZDHHC22, TMEM229B, EPHA8, VSIG10L, RTN4RL2, SORL1, EDIL3, ARHGAP42, ERAS, ANKRD35, ANKRD63, ZYG11A, SLC27A6, GMPPA, PIWIL2, KCNS3, RBPJ, TMEM233, REXO2, PPP2R2B, PALD1, UST, IQGAP1, CD109, TCF7L1, DLGAP1, TUBA4A, RBPMS, HTATIP2, IPO7, SLC7A10, GPX3, PPM1N, VAV3, MYC, STARD8, LNX1, MARS2, KDM6A, TCF15, SLC4A11, TAP1, SLC24A2, NPY1R, ANAPC1, SPATC1L, RNF128, PDZD4, GRM4, SACK1G, WWC2, DTX3L, CEBPZ, ZNF563, PRSS16, AASS, NRK, GPATCH4, TC2N, MRM1, PGM2L1, SRM, TESC, TARS1, KLK10, MYBBP1A, ZNF770, YARS1, TALDO1, DNAJC3, ETV7, RHOV, PPP2R2A, SERPINI1, GJC3, CCDC92B, FLT1, TJP2, FXYD5, MRPS9, EPB41L4B, DMKN, ZNF721, CPO, STX6, ZNF267, SDF2L1, COPB2, APLN, PPP1CC, FKBP11, ANKRD27, GRB7, RABEPK, TTC9, ZNF341, TRIM6-TRIM34, GALNT6, DPH2, COL8A2, VSTM2B, ZNF761, USHBP1, CLDN4, HHLA2, MATN4, MCU, CARMIL1, MRPL44, SLC30A3, ICA1, POLR1D, IGSF1, ZNF146, GAN, CRTAC1, ZNF90, ERVMER34-1, COQ8A, NMRK2, ZSCAN10, BRIX1, LSMEM2, RPP25, MAP2K1, CKMT1B, HYCC1, ARSJ, EXOSC7, PAK1IP1, ETS1, SLC1A5, RINL, IL18, NUDCD1, DBNDD2, PLPPR5, CRTAP, MYL12B, POU5F1, PTPN6, SHE, ATP5PD, GNPTAB, AFG3L2, DEF6, FOXD3, MEF2B, JARID2, UGP2, ATP2A3, PLEKHO2, MEOX2, NCLN, NPM3, KCTD14, FOXL2, HCN1, TMEM125, UBE2K, C19orf84, THBS2, BCAM, SPP1, LRG1, RCN3, PAPSS2, GCH1, RSU1, SERTM2, SINHCAF, DYSF, MAT1A, TNFRSF10A, ZPR1, ELL3, GPX1, TRAF3IP2, TSLIG3A, NTSR2, EPHA1, CPSF2, DDT, CDHR3, MEF2D, DHX37, RHBDF2, DCAF13, EXPH5, LCK, BCAN, SULT2B1, VIPR1, MYH14, IPO11, PODXL, C14orf119, HLA-G, COL21A1, PRKX, RASSF3, STC2, RASL11B, PYGL, LIF, FA2H, CDC50A, UFM1, ANGPTL4, C2orf78, GLTP, KCNK12, CMTM8, PID1, CYB5R2, SLC38A4, FUT1, HEY2, WASF2, TRERF1, REEP5, SYN3, RASGRF2, ARHGEF5, COA6, CYP2C18, SPINT2, TGFBR3L, GOLGA6A, PSMB6, VWDE, HAGHL, SLC52A1, FBXO22, GOLGA6C, ETNK2, EPS8L2, OR52A1, GTF2E2, MTHFD2, C2orf69, C6orf132, TPST2, IGSF8, RASD2, PDGFA, CRYBB1, VPS26C, ARHGAP8, THY1, USP28, ALKAL1, CWC27, MIX23, SLC25A19, HRK, SNAP23, DACT1, ATG101, CHST7, SLC25A43, HES2, CACNA1I, CALN1, NANS, AGFG1, MYO1E, LAPTM4A, PLAAT4, CXCR2, TNMD, LOC102724560, ITM2A, MAPKAP1, COQ10B, SPTSSB, LCN10, SLC17A9, FDXR, WWC1, MSL3B, ZNF883, JADE1, RABGAP1L, DDX54, SLC39A14, RYR2, B3GNT3, KCNK17, SEC13, PTBP3, LCP2, SLC9A7, NOAZFP, ZSCAN2, PCNX2, TMEM120B, DGKZ, NOC3L, GRPEL2, MPP1, TUBB6, SERBP1, DNMT3B, HPS3, IQGAP2, ZNF101, CA7, GADD45GIP1, SLC35F2, PHC1, MSH2, C9orf85, SMAD7, STAT3, IL6R, LOC102724594, DDX18, EDEM2, STX3, PCYT1B, AP1M2, CD2AP, APOBEC3F, RALA, NPM1, RPS26, C1QL1, ITGA6, GOLGA6D, ABRACL, DPPA3, FOSL1, C19orf85, AARS1, PRDM14, CNNM2, P2RY2, VRTN, SLC19A3, GYG1, IFITM2, TEX13C, CYP2B6, KARS1, NOPCHAP1, DDX10, LRRC59, ARHGAP4, PDE4A, GFPT2, CPEB1, ANK1, ENTREP1, ANKLE1, PAQR5, EIF2B3, PCK2, CD44, ARTN, STEAP2, RNF39, SHLD2, MAP7, PDP2, APRT, TRIM38, PLPP1, PPARGC1B, RABGGTB, ABTB3, CHAC1, PFN1, ETV4, HERC6, CDK18, RNF125, PPM1H, MAPK9, STEAP3, LOC102723996, CDK7, DBT, LRRC8E, GALNT3, ARHGEF3, MDH2, GPC4, BAX, TNK1, GNPNAT1, SACK1F, EIF3M, RAB3IP, PCDHGA6, SPRY4, ZNF649, MRPS34, EIF3A, STAB1, RNF213, EPN1, ASNS, BICDL2, EIF5A, FAM124A, PROM2, RAB12, TOR4A, NOLC1, SMC6, ATF4, SLC16A10, P2RY1, KCNG3, COX6B2, CRYBB3, PPP1R14A, CD9, RASGRP2, GCLC, PDZD2, PYCR1, ZNF860, HSPD1, ASAH1, TENT5B, TENT5C, PARG, CPZ, PLPP2, IGSF21, USP32, KRT7, TOP1MT, ADGRE2, FGF2, HCLS1, GDF15, TWF2, HK2, TEAD4, ROR1, ADARB2, PCDH11X, TMEM171, IFI30, NFE2L3, PDXDC1, CBR1, TOMM7, OXCT2, HTR6, PPM1A, CAVIN1
